Paper: PMC9574853
Source: Rummagene, which extracts columns of genes from supplementary tables. Genes are given as human symbols even where the study used another organism, and not in the table's order.

Column: fmolb-09-962412.nxml--Gene
Caption: (HR < 1). 30 RBPs were defined as prognosis-related RBPs based on these criteria (**Table 2**)  Unicox results of differential RBPsCD3EAPCIRBPLSM7YBX2MRPL15TDRKHNOP10SAMD4ASBDSMRPL23MECP2POP5ZC3H12CMRPS12ATXN1MRPL47CPSF3GEMIN7BOP1RPL39LENDOGEZH2EXO1RBM24SIDT1ADAT3RBPMSOAS1SMAD9BZW2
Genes (30): ADAT3, ATXN1, BOP1, BZW2, CIRBP, CPSF3, ENDOG, EXO1, EZH2, GEMIN7, LSM7, MECP2, MRPL15, MRPL23, MRPL47, MRPS12, NOP10, OAS1, POLR1G, POP5, RBM24, RBPMS, RPL39L, SAMD4A, SBDS, SIDT1, SMAD9, TDRKH, YBX2, ZC3H12C
